Paper: PMC7672319 (part 4 of 7)
Source: Rummagene, which extracts columns of genes from supplementary tables. Genes are given as human symbols even where the study used another organism, and not in the table's order.

Column: mmc4.xlsx-ApoptosisMSigDB62_ORdeath-GRAESSMANN_APOPTOSIS_BY_DOXORUBICIN_DN
Caption: Supplementary Table 4
Genes (1762): SLC20A2 PCF11 NOP58 NAA15 HSPA8 CRYZL1 RAD51C BRD8 ANP32B EXOSC10 LOXL4 EIF4E2 PHYKPL ELK4 R3HDM1 DHRS4 RRP8 PAFAH1B1 KRTCAP2 PURA PLP2 TNPO3 PER2 NSFL1C MEPCE EEF1E1 STEAP3 POLR1D ASH1L BACC1 BRAT1 KRCC1 BOC U2AF1L4 BORCS7 CDKAL1 CERT1 MAN1A2 VPS54 TRIB1 CCDC91 EDEM3 AP5M1 RDX UBE3A BRI3 VPS35L PAXIP1 NFYC EZH1 SLC9B1 MAD2L2 MRM1 IGF2BP2 PLPP3 HNRNPK ST13 IGFBP5 REPS1 ZNF18 ROR1 FOXK2 POLA1 MVK MRPL58 FXN CHEK2 EID1 ZNF329 LRRC8C TTYH2 MSN BCDIN3D DNM1L SLC6A2 SKP2 BCL9 ATG5 TCF7L2 OSMR WDFY3 ZNF292 DCPS CTNNB1 EFNA5 CNOT4 SPRED1 STK3 PPP1CC VWA1 MTMR2 RASSF1 EPN2 DDX10 ADAT1 ERBIN SNX9 PPDPF TIMM8A FAIM NUDCD1 DCP1A TTC5 GHR PCBP4 DENND11 TRAK1 SSR1 ZNF704 NFIC RNF214 HCFC1 MTCH2 MIOS PSMG4 BRD4 TIMELESS ERCC4 SIN3A SLC4A3 STX8 LMBR1 COPG2 ACIN1 ATXN2 BACE1 SLC25A24 THRA ANKH MRTFA HELLS MED25 RMND1 MYBBP1A EBPL ZNF280D PIMREG CRADD NASP NEK7 EMP2 ASPH SUOX BLTP1 RBBP9 NXT1 TACC2 HTATSF1 LDLR TENM4 FNDC4 TNS2 CCNT2 ALG3 PCBD2 NET1 LIMA1 APEX1 USE1 PHF3 C15orf40 GOT1 FANCI SWAP70 WDR4 IFT122 FEZ2 UBE2J1 TK1 CLASP2 EIF2S2 ATXN7L3 RPL41 TRMT112 EXT1 NCAPD2 GALNT7 PPP4R3A TMEM106B ZBTB14 GNB1 HNRNPDL GPR137B KAT2B NRIP1 PPIH KLC1 MARCKS MORF4L2 TTC8 MYO9A H1-0 TEFM POLE NR2C2 SLK CNOT1 HMGB1 SLC29A2 HMBS NF2 GOLPH3 PAK3 BMPR1A FBXW2 DHX9 AGK ZBTB45 ERC1 FBXW11 PFKL PCNX3 BRCC3 NUSAP1 KMT2A MAGI1 SRPRB PFKP DHDDS ERG28 SLFN12L FERMT2 EPC1 PAK1 NEK3 TMEM176A SAE1 TGFB2 CDC6 MAPK3 NUTF2 HECTD1 STRADA SPATS2 CCDC50 IFRD2 PFKM UBE4B CEP57L1 PPP2R1B RPL3 CAVIN3 DMP1 TBCE MDP1 TP53I13 CACNA1A RTTN CD276 INSIG2 FOXF1 MOSPD2 ARHGAP6 MAGOHB GNPNAT1 POLR3G LGALS7 ZBTB12 MCRS1 EGLN1 PDGFRB ATP10A COX20 PRXL2C SRSF7 CKAP5 SKA1 SNRNP48 CFAP97 CREBBP IMMT SCAMP4 IL13RA1 PIPOX COIL PPP3CC RSRC1 DUSP12 FUOM EIF4B COL12A1 CCNH TXNRD3 TRPM7 NT5C3B TPK1 TOM1L1 POLR2I DRG1 SPDEF ATF4 BGN NOTCH2 BORCS5 NDUFS8 TLE6 UBE2E2 PRKCZ ATP5MC1 BBS9 SLC30A6 PPP4R3B CIP2A PTPN12 KLHL24 XIAP SLC35A3 MDFI TRIO RHOT2 FARP1 RPAP2 MYOD1 BEAN1 HSD3B7 EFHD2 CCDC43 ADISSP GNG12 DIAPH3 SCD MAP4K3 TCOF1 SSPN PMF1 MRPL19 STARD4 GDI1 IVNS1ABP RPL22 RAB3D ADAMTSL5 HNRNPD HMGCS1 RYK KMT2C TXNIP DLAT PHIP UFC1 RHOU SEPSECS TAFA5 AKAP12 WASHC4 PTOV1 RALGAPA1 LMNB1 QRICH1 GMFB HIF1A TTC3 CBL IKBKG BCKDHB KAT2A CAB39L RRP1B MYORG NR2C2AP HLA-G RAB4B BTBD3 MRPL3 VASP ROCK2 DPY30 PRMT7 MTAP PSTK ZNF148 TFRC MAP2K7 SLF2 MYO1E MRPL17 ZNF207 DRC8 SPAG7 FRYL FSTL1 PDHA1 CHD1L ABCC1 MUC4 LMBRD1 SLC25A10 C1D CBX6 PDAP1 MYC ABCD3 TOMM40 CCDC9 C1QBP SUV39H1 ZNF395 MORF4L1 KIF1B YWHAH FOXN2 DST TMEM216 CUTA SIL1 DOCK9 IPO11 THOP1 MCM2 COP1 APBB1 PRPF31 MED12 OXSM VTI1A DYSF SENP1 CBX5 ZNF736 ATP5MC2 SMARCB1 METTL22 NF1 RBM26 PABIR1 NUDT16L1 CCDC102A CXXC1 CCDC127 TIMM10 C11orf52 CNN3 BPNT1 KDM4B CAMK2G FRMD4B MRRF ARMCX1 SRGAP3 TLCD1 PLA2R1 GTPBP2 TCTN3 RAP1GDS1 DCAF5 ACHE ACOT9 MKI67 ANLN DPAGT1 FKBP11 HSPA9 HMGB2 HDAC7 CBX3 ZDHHC3 ZNF771 WNT5A DDI2 RBM25 BCL3 HMGA2 RPS19 TMLHE TMEM179B ZNF22 COX17 FBXO21 TMEM39A NCAPG2 APBB2 ACAA2 RNF130 MARCKSL1 ITPR1 UBE2G1 PTRHD1 ZNF565 FADS1 BRAF EPHA4 XBP1 POT1 FANCM PDZRN3 CLPP SESN1 ZNF521 ACTR8 NAGK OSGEP RUSF1 PHB1 GSK3B FAM3C DDR2 ADK TRMT1L PSIP1 TOE1 THAP12 AQP5 ETF1 CDK2 ERGIC1 SPHK1 ADD3 CAV1 MPC1 ZFP91 SF3B3 SPART TMEM144 TCF12 PUM2 FOXM1 LMNB2 PTPN11 TCP1 SRSF2 DDX3X NFIX RABGAP1L RAB14 PHKA1 DUSP11 SPEG ABCE1 CHD1 SREBF2 ZNF644 ATE1 ABHD17C KLF3 NDUFAF4 ELP4 TUBA1A TGFBR3 KITLG BICD1 MTHFS PTDSS2 CHD4 CXorf38 REV3L TCERG1 DYNLT1 ZKSCAN3 ARHGAP21 TPD52L2 RAVER1 SMARCE1 TFAP4 AGAP1 TMEM176B IBTK ALG14 MND1 RP2 CDK16 CILK1 PLEKHF1 HP1BP3 DYRK1A SNRNP40 WDR77 CEBPB ME2 CAMK2D CALM3 CASK RAB2A LPCAT1 PGLS PIK3C3 MTF2 SNX5 NT5C TDP1 DNAJC24 COMMD1 MAP3K5 PARD3 KMT5B TRIB3 NONO ERBB2 CRK CASD1 TSEN15 CCN5 SH3KBP1 EXOC6 FKTN CDCA7L BNIP3L CEP41 PTRH2 CUL3 ANKRD17 HIPK2 UBR2 ETAA1 BEX3 THRSP TTC14 CHM PRUNE1 TUBB2B ALG12 RECK RREB1 NEURL4 DCPH1 PASK TAF8 ELK3 ACVR1B PCM1 CAPN6 TWF1 ACTB LSS POLD2 BYSL NUP107 NIPBL NSMCE4A LACTB2 PLK4 CSDE1 KHDRBS1 DHCR7 RIMOC1 PAPSS1 MYOF CNOT6L BTC FBF1 GRHL2 YBX3 NUMB IARS1 SRGAP1 PRNP TNNC2 TIFA DENND1A ALDH1B1 USP4 RAD21 ZNF445 FZD2 ZFP82 BCR RBM39 MS4A8 CREB1 SUPT20H BCCIP ZNF142 KLHL20 PPP3CA APOOL GPAM RBM10 DTX3 ELP3 PSENEN NRAS NDST1 RBM14 CDK4 ARID4B CTDSP1 HIP1 TRPS1 FBXO4 LCLAT1 YAE1 HDAC3 NR1I3 METRN UBA2 FYN FARS2 ALDOA PEAK1 RBMS1 GATD3 C1orf159 FDFT1 MECP2 LAMTOR4 CBX1 VAMP3 GALK1 HACE1 HEATR1 GEMIN2 FGFR1 RGS19 PORCN MBD3 PEX14 CGNL1 KIF4A HIKESHI HSD11B1 SPEN NOP10 EMG1 PARN POLI MLLT10 B9D2 GLG1 DNA2 MRPL50 CYP24A1 PRELID1 ATP6V0A2 SOX12 ERI3 METTL27 BET1 CEBPG SEC14L1 ERCC6L2 CUL4B DGCR8 TPM3 TSPAN2 KIF5B BCL2L2 COMMD2 GYS1 KPNA1 LTA4H ADAMTS5 DMAC2 PBX2 SMYD2 DHODH DLK2 MRPS16 CEP20 USP9X ADAT2 UBR1 RAB9A EIF4A2 PPP2R3C ERCC6L PDK1 KLHL5 HNRNPU NOLC1 KMT2E SVIL YEATS4 PAPOLA PRKD3 KEAP1 KANSL2 ATP1A2 HNRNPL FOXJ3 RCC1L BCLAF1 CHST10 RANBP1 LYST ACSL4 GOLIM4 ZDHHC5 RBFOX2 TMEM175 ST3GAL1 CNOT7 CD44 UBA3 C19orf53 COL4A6 ZNF467 S100B XPO4 TPBG SERPINB1 FANCA ARHGAP5 CXADR POLM COA5 CYB5B EFHD1 SLC44A3 SRSF1 CCSAP SNX15 BCL7B PAICS SLC44A2 CAV2 RHOBTB2 DUSP16 NFATC3 ALKBH4 PCK2 BICC1 DIABLO LYPLAL1 CAPZA1 IL15RA SLC4A4 SMYD5 NDUFAF7 DAP DHCR24 KLHL7 SRPK2 LIMCH1 ITGB3BP DNAJB12 IFT46 MUTYH ELF5 KPNA3 NUP160 ACBD6 STAT5B TSPAN5 PRKACB CAP1 FECH KCTD1 OLA1 LIG3 SCAF8 EXOC4 CARM1 TBL1X RPP21 MAPK8 TCF4 ATAD1 ANGPT1 NAA10 CYB5R1 XPO1 TMPO CRYBG3 GRB14 PDGFRA XPO7 TRDMT1 ZC3HAV1 GTF2IRD1 IRF3 DMAC1 RCL1 KRABD3 PTBP3 THRAP3 ILKAP FAAH TRUB2 CDKN1B CTCF ZDHHC6 TMEM109 GORASP2 CEP15 PIGU DYNLT3 DDX39B TMEM80 POLR3A FER NPM1 CTDSPL POFUT1 LZTS2 RBL1 PTMS TAF1D MKKS OGG1 SNX18 ADAM17 TMEM79 VRK3 RABGGTA TRIB2 TMEM186 ECI1 MDN1 HDHD3 MTMR4 CHD7 ARRB2 COQ8A OSR1 EIF5B JARID2 MAPRE2 SCAF11 NMT1 STAG2 EARS2 SH3BGRL PHLDB2 MRPL32 FBXO6 DNAJC13 SHKBP1 STAT5A CDK5RAP2 ORMDL1 STAMBPL1 TANC1 BIRC6 DBN1 SLC60A2 CSNK2A1 ZEB2 WASL COASY PDE6D TBC1D19 TSC22D4 PRMT2 FBXL8 UBAP2L UBL4A SMARCAD1 GNA12 MNAT1 EXOSC5 CSNK1D ITSN2 CUL2 CNEP1R1 ZNF212 SRSF6 ZBED3 RAD23B COQ3 RABIF MSMO1 ZBTB20 DOCK1 HUWE1 SND1 FJX1 SCARA5 AP3M2 PTPN21 DEK AGFG2 PHF12 RBM18 SNAI2 MED16 TRIP13 FZR1 DBF4 AARSD1 KPNB1 BRWD1 SRSF10 DHRS11 GNL1 EPHB4 OCEL1 EEF1AKMT1 VCF1 TMEM126A TNRC6B HEXD ZCCHC8 CMBL MYNN CDC7 SH3RF1 CNOT6 UBE2D3 SP3 SRSF3 TMEM268 SLC39A3 ARHGAP31 ZNF322 TIMM9 ST3GAL5 CARMIL1 LANCL2 GATAD2B FOXF2 SPIN1 YWHAZ CETN3 PLIN3 PIK3C2A ZNF235 GNAO1 SLC12A6 MAPKAP1 LETMD1 NR1D2 RFK LYRM2 POLR3F ADNP NDFIP1 COL3A1 TOP2A STOML2 ZNF282 CLK4 KCNK1 CNOT2 RASSF8 TARS1 PCCA KAT7 GNG5 NFYA KLF7 CZIB SQLE DGCR2 SEMA6D ZSCAN26 MCMBP PLSCR1 GMPR PALM2AKAP2 EWSR1 TCF19 POLE2 MYO1B COPS7A ODR4 PQBP1 CTBS POLD1 PRKDC TLE2 ELMO1 LTBP1 MBOAT1 EEA1 NR3C1 ASB7 SEC24D CEP152 SRGAP2 TPR MTFMT TAOK1 ZSCAN22 TIMP3 LRBA IER3 NSMCE2 AP3D1 ENC1 RCE1 MAGI3 PARD6B NICN1 SMC5 DEPTOR DHX36 DDX17 E2F8 PBK SFXN4 CADM1 MNT ZBTB22 ARL6IP5 ZFHX3 HSPA4 PDSS1 SREK1 ATP11A NISCH CTNNBIP1 GATB MTSS1 KICS2 RUSC2 SEH1L PANK1 ZNF706 SASH1 PUM1 SESN3 RAD51B FANCC POU2F1 CACHD1 DAGLB SOCS6 CNTF SNX14 RRP15 AOC3 CDC27 JTB RUNX1 USP47 SLC9A8 WDSUB1 THSD1 NTNG1 ZNF768 EIF4A1 RGS11 SIRAL2 COL1A2 RAD23A DDX19B MDFIC IGF1R GCNT1 UBE2S ELK1 TRIM2 RASL12 ATP9A VANGL1 TMEM161A GABPA SPTAN1 H1-4 D2HGDH NFIB DUSP22 ADAM10 PARP2 AHCTF1 INPP5K NUF2 PBRM1 NAP1L3 WAC IL6ST RITA1 H2AC7 ZMYM6 LMF1 USP36 DCTPP1 MID1IP1 ANAPC11 NECTIN2 PCMTD1 SOD2 LRCH4 GPATCH8 LIMK1 PEX7 COL5A2 UBXN6 FOXC1 EPB41L4A VPS72 LAMC1 MRPL34 GSDME SMIM11 BNIP3 ANKRD13B NDUFS7 MCCC2 KANSL1 HAUS1 MEF2A RNASEH1 RRM1 DAZAP1 DPH6 COG1 ITGA5 KIAA0319L PLEKHG5 PABPN1 REEP6 SFXN1 MGA CFAP141 ALDH18A1 GRTP1 RPL22L1 NRF1 SOX6 QKI EEF2K RILPL2 FIGNL1 TNFSF13 CARD19 CYP51A1 POLR1B AP1G1 RBM5 TRIM16 NFKB1 ATP13A3 HERC4 FASTKD2 CAPRIN1 CD2AP F2RL1 PAFAH1B2 BOLA1 VCAM1 DLG1 CTDSP2 AMZ2 ZFAND3 PLA2G15 PNN HIBCH PAGR1 MRPL40 HLF GEMIN6 TTI2 SNRPA MTBP USP21 ARF6 RPL30 MAP2 TM9SF3 HIVEP2 DRAM2 PIGP IDE NEDD4L ANXA6 USP22 TF GMNN CDK5RAP1 KIF2A DIMT1 LUC7L2 TMEM168 OSBPL9 PEX11A ENOX2 ANAPC1 TMEM60 PKP4 SLC7A2 SC5D CHEK1 UCK2 EXOSC2 SLC19A1 TIMM44 CLMB CASC3 DTL ANGPTL6 CTTN FOSL2 EGLN2 C11orf58 ARHGEF10 CLSTN1 URI1 PARD6A TENT2 RNF13 GALNT4 SON CHCHD3 PLCE1 CLOCK PHKA2 BABAM2 EFNA4 COA7 IARS2 NDUFB4 KANK2 CYP1B1 PHF20 PCDHB11 AP2B1 PLEKHA5 HSPB8 MRGPRF AKR1E2 PDS5A MYG1 FLOT1 MRPL23 DDX6 RNF145 DARS1 RNF141 YTHDF3 SLC44A1 MAP6 DUSP19 FANCL SNAPIN CYP2C18 ARIH1 DTYMK SINHCAF PUS3 DCAF1 NCK2 NKD2 MGST3 SFR1 WDR75 SMC6 C1QTNF12 KRAS NELFA SENP6 DIP2B GPT2 SKI ARHGEF10L MRPS28 CHML BCS1L MYB PIK3R1 TBL2 TCF25 ORC3 XRCC4 WDR82 RETREG1 NDN HNF4A ATG10 RACGAP1 LRRC58 SLC25A13 NCAPH P2RY2 ATRX TBL1XR1 STX4 MSRB2 SPCS3 ATXN7 NUP58 MPDZ ZFP90 GCSH POLR1A TUBB CPTP PTPRF CBX8 XPR1 PHF21A ARFGEF1 ZBTB7B FDPS ZFPM1 ATP6V0A1 TNRC6A MMACHC GABRB2 SPPL3 NRP2 HOMER2 BCKDK CELA1 RAI14 ASAP1 NBEA NFATC1 PDE8A C6orf136 PDK2 PARP16 CCL5 NT5E CDC42BPA PMPCB RAB18 TIA1 ILF3 FASTKD4 CHAC2 MAP4K5 DNPH1 CRELD1 MMAB LOX HADH LARGE1 POLR1H STAG1 DSG2 PTPRK SOCS2 TFB1M VAV3 RRBP1 CASP2 SDC3 TMEM167A SGTB PIGC KIAA1217 MPHOSPH10 UTRN RCAN3 ZC3H7A YES1 LRP6 SUZ12 DHPS TUBGCP4 VSX2 DLX5 MRPL42 KLHL36 GLI2 UBR5 CCDC88A RSRC2 PCMTD2 FMR1 PRIM2 TYMS ZMYM3 EVA1A GPHN SPRED2 RDH14 ELOVL5 IGFBP2 PPARGC1B TMEM121 ZCCHC14 PANK3 LPP BNIP1 UBE2C COX16 ITCH KIF11 CD200 MAPT GALNT2 VANGL2 NUDCD3 IPO8 PPP1R3C HSPE1 PLD2 JDP2 CLYBL OGT DOCK5 METTL1 TOM1 OLFML2B MYDGF USP1 BRCA2 EMP1 AATF GABBR1 SMARCA2 RUFY3 MRPL15 PRPSAP1 TCF3 PTS SPOP PSMG1 CCNI GAB1 DYM KLF13 RIPK1 GSR BBX NSMCE1 RIF1 STX17 SMAD4 JMJD8 PTPRA KNSTRN ZNF398 CSTF2 CLCF1 ANAPC4 ENSA HNRNPA1 KLHL27 PTCH1 DTNBP1 NUP133 PLD1 CES1 ELAC1 ASNSD1 NUDT4 POLD3 EHD2 MINPP1 ZNF277 HNRNPR POMK BIN1 AKAP8 NUDT2 ARHGEF12 KDELR1 IL17RC ATP2A2 GJC1 STX12 FADS2 ATF6 OPA3 ZSCAN12 MSH3 XRCC5 RNF111 SYNCRIP MTMR3 ISOC1 P2RX4 PRPF38B DCTN4 BAZ2B USP34 SUCLG2 STC1 ID3 MLLT3 NREP NAGA RAB28 RAB27B ARPC1B MAP3K4 NSUN4 AMZ1 INTS6 KRI1 TRIM44 ZSCAN21 RUNX2 RPP14 GART HBP1 IKBKB RNF138 ICOSLG AHDC1 WWOX ST7L SPTBN1 BLOC1S5 SPRY1 SEC16B PPIL4 PTPRS TTC28 MAP3K1 DCLK1 FRS3 EXOSC1 BAG5 RAD18 RILPL1 RAD54L MYADM UTP25 LYSMD3 STAT6 PBX1 OSBPL6 UQCC2 COQ5 MTHFD2 UBE2K TRAF2 NCOR1 FASTK RCCD1 PIGO ACACB SERGEF HMGXB4 ATL3 ELOVL6 TRIP4 MRPS5 PUM3 PLPP2 RHBDD1 KLF6 FRRS1 ZBTB46 FTO RLIM CAT NOP56 KIF3C TRIP11 C2orf76 FARSB CNTN1 MTDH OXNAD1 INTS7 MRPL12 SIRT4 CA9 CRLF2 PYGB WDR33 CDC73 TCP11 THOC2 TSPAN15 AAK1 SULT2B1 CPNE1 UBE2E3 ELP2 MYL6B DLGAP5 DNAJC14 SLC23A2 ATM ARGLU1 NEDD4 FMO1 HSPBP1 BBS2 RAB4A PRPF39 TOMM5 PCGF2 TARS2 ADCK1 RNGTT GHDC IGF1 PITPNB PAFAH1B3 MSRA SH3BP5 XPA ATP5F1C ACVR1 CPT1B PPAT ETS1 RABGGTB VTI1B C5orf34 SLC39A11 ZNF318 PCID2 SERTAD3 ATF2 LIMS1 SLAIN2 TBC1D17 HMBOX1 WEE1 ERI2 NRM RPA3 CDCA7 EXOSC7 FRMD6 ROCK1 PHF13 MYOC ELAC2 STAM2 OPHN1 LGALSL ZNF280C MBD2 STEAP4 CLIP2 TEN1 FUBP1 FOXP1 RFC1 EFR3A OXA1L CLIP1 IQGAP3 AMBRA1 PTBP2 SARNP MBTPS1 NOTCH4 CENATAC GTF2I NUBP1 DCAF8 ZNF790 GRK5 IQCC CSTF3 NEIL3 TADA3 UQCC4 CEMIP2 RPP40 INVS IL1R1 SBF2 SAAL1 PRELP PIAS2 RAF1 TLR6 SSBP1 EPB41L2 CNTROB ZNF638 FUT8 GDPD1 PER3 FAR1 MYO10 AK3 TRIL POLB ABCB7 TRAF6 TMEM135 PDE7A ERLIN1 PTCD2 IP6K1 NUDT21 CNTLN TMEM209 BCL2 UBE2W LBR

Column: mmc4.xlsx-ApoptosisMSigDB62_ORdeath-GRAESSMANN_APOPTOSIS_BY_DOXORUBICIN_UP
Caption: Supplementary Table 4
Genes (1135): ZNF296 GPANK1 TUBB4B ATP6V1C1 HYAL2 SLC35F6 SLC18A1 MCL1 RNPC3 LRRC14 PNPT1 ALDH2 PSMB4 ZNF346 CDK18 ENDOG MICAL2 PLPBP IDH1 UGT1A3 TNPO2 GSTZ1 GCC1 TTC16 EVI2A SLC33A1 PFN2 STAT1 OSGIN1 TRPT1 COL11A2 SPINT1 ATG9B SPEF1 ANKRD17 KIF22 MTARC2 SLC6A8 MTHFR WIPI2 SPON2 SLC37A2 ISG15 UBE2E1 SLAIN1 CLEC4G IPPK RGCC LRRC56 SNCG RETSAT CCDC86 CORO2A CCNG1 PLXNB2 LHX2 TCIM PITPNM2 NT5DC2 VPS37B POLE3 COL4A4 GCNT2 UGT1A9 SLC45A3 NANOS1 WFS1 PRCP ZNF219 MAPK9 SNX16 UPF3B UGT1A5 F11R EXOC4 UBA7 SSX2IP CIRBP SP100 RFNG TRAFD1 EPM2AIP1 ATP13A2 PSME3IP1 AMPD2 FZD7 PDK4 SLC10A6 FCGR3A ZFP36 DEPDC7 MAFB PPP1R15A PDE4DIP KRT14 CREM C19orf12 DDIT3 PCTP EIF2B2 BTG2 AEN EFNA1 CD14 DNAJC18 TRIM7 GLUD1 MAN2B1 TNNI1 S100A13 GGTA1 MPHOSPH8 SYVN1 GPAT4 NDRG4 PDGFB BCL2L2 TMBIM1 PPP6R3 FA2H EHD1 PDCD10 RIDA GGA2 SLC7A7 SAC3D1 CNTRL ASAH2 TEAD3 CKAP2 LPIN1 ZMIZ2 SBK1 ARAP2 TMEM150A SELENOS GAL3ST1 CDR2 PLAAT3 ADAMTS4 ISLR CPOX ENTR1 SUSD6 SRC CRIP2 MIDN BAIAP2 SP6 RCAN1 PTPN1 HSD11B2 SLC19A2 GTF2B AK4 SGF29 EOLA1 FLCN PFKFB2 SLC35D1 HMOX1 LRFN1 KCTD12 FRMD8 LIF PLA2R1 DUSP6 OTUB2 PRKD2 FAM117B NCOA4 NHERF2 ALOX12 NXN DCAF1 CAPN1 CTR9 NOPCHAP1 PPIF GPSM1 FHL2 HLA-DRB1 PPM1M RTRAF C6orf132 ANKRD10 MAPKBP1 CTSB TACC3 ST3GAL2 RAP2A PADI3 PLEC STARD5 TRIM41 PKP1 CCDC137 TMCC2 TRIM11 CXXC5 EFNB1 IFI30 ALAS1 CAVIN1 FOLR1 GCDH PA2G4 SGPL1 PMPCA IER5 RFLNB ATP6V0E2 ZNF281 OGFOD2 MITF FLVCR1 KLF17 HR HS6ST1 TAPBP GCH1 H2BC21 CCDC166 IFI35 HERC1 ACAD11 AKR1B1 RUSC1 TMEM41A SHISA2 LACTB SLC66A2 HGSNAT TRIM34 HSD17B4 SMIM7 ELOVL7 ABCB10 TUFT1 CRLF1 C8orf76 MYO1H LYNX1 SF3A1 RBM38 FAH FZD5 SIMC1 IFIT3 FAM8A1 PLEK2 DAB2 LRRC57 HSPA1B ZNF185 GALNT3 PM20D1 PSTPIP2 CLTB SIRT7 TCIRG1 FOS RHOD EEIG1 SPC25 RNF181 BRIX1 CARHSP1 PEX6 TMEM184B PSRC1 PADI2 MXD3 NOP16 RB1 FTSJ3 CCN4 ADAMTS15 ADAMTS7 DNAJB2 TPCN1 PSMB9 MSH6 VEGFA PHLDA2 DPH7 EPHA2 SIAH1 GSN TMED5 GTF2A1 GSS INAVA CAMP PDLIM7 PGF GPAA1 HMG20B ZFYVE21 FAM32A PLAT RGN ERBB3 ALKBH4 SH3BGRL3 TMEM40 INPP5B PIWIL2 ADA WNT7B ICMT C1QTNF1 SGCA ABHD5 MDM2 TTLL1 GNA13 DOK4 ITM2C AAR2 CLP1 VPS18 GSTA2 CX3CL1 GGCT DFFB ATF3 RHPN2 TOB2 FAABTP LIG3 ITGA6 CSF1 KLHL25 IFITM10 SLC27A1 PPP1R37 REN NFATC2 BCL2L11 RNASEH2C AK1 FKBP9 YPEL5 LLGL2 GPD1 VWA7 NATD1 SIDT2 GSTO1 MCFD2 METTL6 CYP2F1 BECN1 PTRH1 DOP1B LMAN2 SDC1 PNPLA2 MX2 DDIT4L SCIN MLF2 RPS27 IFI44 TAP1 CALHM2 RASA4 OGFRL1 EIF3B GPHA2 RDM1 ESRP2 FDXR TUBA4A PLK2 ZFTRAF1 ZAP70 CD24 KLHL10 PDLIM1 ASS1 CPEB4 RNF14 PHLDA3 CUL4A FBXL20 CSTB UBE2I UNC5C GLCCI1 LRRC8A KLF5 OAS2 TBC1D24 UBE2F PTHLH C1QTNF5 LMBR1L FAS ANGEL1 RPE POLK FBXW4 GFOD2 LMO4 ZNF593 ALDH1A1 MORC4 TOR2A LTBP2 ANGPTL2 LITAF TLR2 CD68 RNPEP NOCT KCTD10 BCAP31 NID2 PPP5C IL18 INCA1 RALGPS1 COTL1 PROCR TPRA1 CDKN1A STK17B NDUFB6 CXCL10 FOXJ1 TLR3 AP4S1 LASP1 XRCC1 TMC6 UHMK1 KRT5 COL17A1 PHGDH RBM15 IK MAVS YIPF2 PGRMC1 EMP3 NR4A1 COL18A1 TMEM38A UGT1A6 SCARB1 OVOL1 JUP MYCBP SLC25A29 PLA2G12A DRAM1 SDHAF1 MYD88 TEPSIN DEGS1 PAQR4 ADRB2 TGFB3 CAPRIN2 C22orf23 TFCP2L1 MCEE ACER2 RBM4 GTSE1 CELSR2 ZPR1 HAP1 ITPKA ARPP21 SPHK2 P2RY6 HAS2 PSMC3IP CPT2 CFAP184 CORO1A USP38 SLC25A44 NFYB BLCAP CEP104 SLX9 RTP4 KCNK2 DCBLD1 MPP4 SLC20A1 HMGA1 MFGE8 RSAD2 KLC2 ELF3 TM2D2 FAM216A PLIN2 DDX60 QSOX1 SFI1 SORD NABP1 CLDN9 RIPK4 CD55 ZBTB8A DGKA ACOX2 SH2D3C PITPNM1 SPRYD4 PCYOX1 PPCS EGR2 MAPRE1 RBL2 LBX2 NIP7 EXTL1 ACOX3 RAP2B DNAJB1 TTC13 SLC39A4 UBN1 SLC12A7 RGS16 MMP15 CCNL2 MAPRE3 ACAD9 ENDOD1 SLC35A5 ROM1 RAP1GAP FAM43A POLR3D APOF EPHX1 EIF1AX TNFRSF18 POLR2A EDEM1 RAB43 UBE2O MASP1 NUB1 DNAJC9 PRKRIP1 ARHGAP27 INPP5D NPTX1 GADD45A EHD4 TMEM140 NMNAT1 GIPC2 UNC119B FGF18 MAP2K3 IFNGR2 CSF3 ATP6V0B PLS3 ADGRL1 RHBG PTGER1 SMIM3 TECPR1 GSTA4 MDH1 JAK3 USP27X FEZ1 PYGO2 APOBEC1 MXD4 SHMT2 CBX1 C11orf68 CLCC1 AHCYL2 CDHR4 SIRT1 MED28 NUDCD2 RPUSD1 DENR CRACR2B TBX2 SLC12A4 PSTPIP1 TOR3A HIGD1A ST6GALNAC4 TMEM158 CNBD2 TBC1D8 INO80E GDE1 UFSP1 APAF1 PTP4A1 GNS ZNF622 DGAT2 KIFC3 ZNF385A N4BP2L1 TSPAN13 G3BP1 C1S ARRDC1 GTPBP1 HYAL1 CRAT TWF2 PKDCC PLEKHG6 MAL2 PDRG1 SH3YL1 CROT SLC30A1 DEXI SRR LPGAT1 HERPUD2 CENPE SGK2 RECQL4 SLC25A33 NINJ1 IKBKE CELF4 SERPINB5 NUDT22 ZC3H12C RABGEF1 INCENP ATP6V1E1 ACADVL SKP1 ATG101 PDCD6IP DRC3 BTG3 EGR1 USP2 RNF19B IRGM GFER EAF2 NCOA1 GUSB MACROD2 BCAR1 PSAPL1 EIF4EBP1 UBE2V2 HAUS2 RCN2 ICAM5 TTC27 CITED4 FOSB H2AC25 SPNS1 EMC4 FBXW9 ERCC5 RAB11FIP5 PDPK1 TP53INP1 PERP ACAD8 ESRRA JOSD2 VASN SESN2 NLRX1 CDR2L RAD9A SAP30 RBM43 GRINA LDB3 MAFG E2F1 SPR JPT1 CLDND1 TAMALIN OTUD5 TRIM21 ENTPD7 GNL2 IGSF8 LY6D S100A1 INO80B PPM1A AREG IDUA OPN1SW LGALS3BP PTGER4 POM121 NAPA SRXN1 RDH5 CTSE DAXX OASL CENPT MTFR2 DBR1 GDF15 DGKQ ZMAT3 FAM110A PDGFA GPLD1 PKP3 MAP1LC3A CYSRT1 DMPK TMEM132A SH3BGRL2 DESI1 NFKBIE ANGPT4 CLASRP SNX2 IFIT1 MAPKAPK2 RXRG PLEKHA3 CAPG LDLRAP1 CABYR TMEM191B PMM1 TRMT5 SAP30BP HBEGF NINJ2 USP20 PDE12 GTF2IRD2 ITPA COPS9 USP18 SIVA1 IRF7 IRAK1BP1 PLK3 DRG2 POLRMT DCXR JUNB ALDH1L1 OPLAH C21orf91 SRMS CLDN23 DPP7 KIF17 TEX9 WSB2 MRPS25 PLEKHA4 STAU1 RABEPK MID2 APOH TTC39B PDXP IDNK TRIM17 ZNF703 RXRB CCL2 KLHL42 UFD1 RIC8A CDK2AP2 GPN3 KDM5B PAK1IP1 RIPOR1 CMPK2 BTG1 GORASP1 STIM1 AGPAT5 FICD ADAM15 SH3GLB2 SURF4 FBXO2 BMAL1 TREX1 EI24 SLC39A7 SOX4 SPA17 SLC25A42 EXOSC9 MFRP UBALD2 WRAP53 ZNF394 CLSTN3 WIPI1 BMP1 ISYNA1 IVD MAFK EXOC8 S100A3 CYCS THBS1 LENG1 GNA15 GBP7 SHISA5 ZRANB1 PRSS8 ADAM8 PLCB3 DUSP9 TSLIG1 ZNF426 MOAP1 PHYKPL SLC35E4 PIAS3 TSPAN33 SACK1H WDR46 DDR1 WDR45 DSTN SMOX NMRK1 CCS KCTD11 RNF128 C19orf47 NAA35 DBT CXCL1 MRPL28 SEPHS2 MX1 RIN2 IL4R LANCL1 CAMK2B PRKRA DRAP1 ARVCF PPM1B ABTB1 FGFR4 ATP6V0D1 HOXA5 OAS3 IFIH1 ECM1 CHMP1B TKFC MOB2 HHATL TANGO2 LCMT1 SPSB1 MTFR1L RDH10 H3C4 IRF6 PVALB OLA1 ZNRF2 ARHGAP39 AOX1 PADI1 AAMDC SP110 SLC31A1 CBY1 PTPN11 MMD EFNB3 BAG1 ISG20 PARG TNFRSF21 DCTN3 MSRB1 PTPRM MARCKSL1 HSBP1 SGPP1 ERO1B MYO5A RGL1 ROGDI STARD10 STAC2 ALOXE3 OSER1 CCPG1 LGALS9 GGNBP2 FUCA1 HES6 SCNN1A STX3 NOP9 ARL16 TMEM51 RNF4 ESYT1 TUT7 CRABP2 CDC42EP3 SLC66A3 NPC2 HRAS UGT1A1 CLBA1 TPP1 RNF103 ERGIC3 TCF7 PIGF ALAD CDC25A IL6R RRP9 RASSF5 ELAPOR1 HAGH NT5DC3 TAF13 SERPINE2 LRR1 CD274 CDK5R1 EOGT IL17D SLC25A25 IGFBP4 FOSL1 GPR146 SMARCAD1 UPP1 DOLK NDUFA11 CRB3 NACC1 ACADSB THYN1 RRAGC IL15 IMPACT SEC61A1 TINAGL1 ACOT6 JADE1 TGM2 ETFDH AGTPBP1 PDE1B INHBB DAPK1 GTF2F2 TMOD1 GLRX3 TRAF4 ATOSB IFI16 PEX26 SLC25A22 H3C14 GLUL TBC1D1 KIAA2013 PSMF1 ITGB4 DCAF4 TOP3A TESK1 CTSL CHCHD10 UBE2T SERINC3 ACTR1B OMP RHBDD3 PARP12 DNM2 CHAC1 PLA2G6 ATP6V1D MAK16 SLC12A2 TP53INP2 IFNW1 ARAP1 ST14 TIPARP PNP CASQ2 MAP7D1 FBXO33 ATP6V0C EIF4E3 HACD2 CXCL2 RABGAP1 ATP6V1B2 VAX2 SCMH1 SAP18 FYTTD1 UTRN DPCD ARMC7 MUSTN1 HELZ2 FAM50A CRELD2 MLH3 SLC12A9 HPN PPA1 FOXQ1 AQP1 LZTR1 TM2D1 TK2 FETUB ZFAND2A NAT9 RNF135 TIMM22 DGAT1 ZNF43 ENTREP3 CITED2 GKAP1 MARK4 ECE1 IKBIP SCN1B EFNB2 CAPN10 KLHL22 BST2 PURG ACSL1 TRA2A MGAT2 CEP112 XAB2 MARVELD1 ALDH4A1 ULK1 DNAJB9 COMP ATG3 ABHD4 AHNAK IFT27 BET1L LRWD1 PDLIM5 PATZ1 SRP14 RAB40C HEXIM1 SMPD4 CETN2 CRKL GALM ZBP1 IL24 SLC9A1 TRABD CCDC117 EED HEXB IMPA1 WSB1 GATA3 ATOX1 PTGR1 ZNF503 DDX39A NBEAL2 DHX58 YKT6 PRKCD URM1 NMI ENO2 PML STAT2 TRIM32 MR1 PPP2R5D CDIPT SRF PITPNC1 CXCR4 FERRY3 SF3B5 ZNHIT3 ITGA2B C9orf78 TSPAN7 SKIC8 UGGT1 AHR CD207 DNAJA1

Column: mmc4.xlsx-ApoptosisMSigDB62_ORdeath-GRAESSMANN_APOPTOSIS_BY_SERUM_DEPRIVATION_DN
Caption: Supplementary Table 4
Genes (229): EGLN1 MAPK8IP3 GBE1 DGAT2 SELENOW PDIA5 NISCH MUS81 EDN2 TENM4 ZBTB46 MT2A KDELR3 PDLIM7 THRSP ALX3 AS3MT MPP2 ENO3 MCAM HIKESHI ARMC5 ABCA2 MYBL1 HID1 NIN REM2 RSPH6A PKP1 HPS1 MAN2B2 TAMALIN MRPL48 CSDC2 SERPINE1 CROCC SERPINB1 ODF2 PLAGL2 TBL2 CYP24A1 KCNH2 SPDEF GSTA2 KIF2A MYORG CYB561 RAPGEF3 LPIN1 CLMB BCL2L2 PPP1R3C TPM3 ZC3H3 TXNL1 SCCPDH INPP5A HIGD1A ST6GALNAC4 PDXK LCK MICAL1 STC1 CDC37 HSPB8 SLC5A9 PIGQ COPB2 KCNJ14 WIPF1 GPD1 HMOX1 MED24 JUN TMCC2 CA12 CEP70 CARD19 TGM2 OSBPL6 CLDN9 FOXH1 DNAJC18 ISG20 PORCN SRXN1 CASP6 PKP2 CNN1 HYAL1 RAB27B VCAM1 NDRG4 ELF5 BNIP3 ANO10 NOXO1 F3 EFHD1 BORCS7 RGS11 PAPOLA HOMER1 TNFRSF1B NDRG1 GPR146 IL15RA NPHP1 SLC25A29 CAPG PER2 UBXN2A MPHOSPH6 EIF2AK3 PROC DEPTOR VEGFA GALK1 PIGU EMC4 JARID2 PCOLCE TACC3 GZMA PAXIP1 CDR2 RABGAP1L PDK1 CRY2 METRN ELAC1 SPATA13 PIGA PLEKHA2 GATA2 TM7SF3 DUSP9 FLT3LG ATP13A2 KIF1A RAB3D CZIB PPFIA4 RAB2A STK10 GYS1 MAP1LC3A DGCR6 SLC1A4 ANP32A TPD52 ADAMTS15 CACNA1G FCRLA CBX8 FAM162A SLC2A1 KRT14 CAV3 TES BCL11A ZNF385A ANGPTL2 P4HA2 HOXA1 THSD1 HES6 LHPP SLC66A2 TMEM191B ASS1 KLF9 ABHD18 ERO1A CRHR2 CA9 RIC8A COG1 PFN2 ELMO2 DNM1 PRKCA ERAL1 ABTB1 DUSP1 KHK JMY S100A16 ATXN7 ID2 BAG5 NAAA NOS2 POLR3K ENO2 NASP GCNT2 GP1BB TXNDC11 ZBTB16 MAP1B CLDN3 CDH5 EHD1 TRAP1 BAG2 SIRAL2 USP43 EPB41L4B SH3KBP1 MASP1 GPR35 HILPDA RALGPS1 LGALS4 CAPN5 PVR NOS3 CNDP2 EFHD2 FBXO21 GCLC KLK9 ABHD6 APOBR ABCD4 JAG2 OMP BIN3

Column: mmc4.xlsx-ApoptosisMSigDB62_ORdeath-GRAESSMANN_APOPTOSIS_BY_SERUM_DEPRIVATION_UP
Caption: Supplementary Table 4
Genes (544): TCEAL1 AQP1 KNG1 RBMX DONSON TRIM8 PHLDB2 NPVF CXCL1 POLR3D USP13 ADI1 EHD2 LDHB AEN IHH ELOVL4 CRHR1 OSGIN2 PCDHGB1 GTF3C6 BCAN AATF DUSP6 ANGPT1 LZTFL1 AHR MYOC PRF1 TXNIP SHMT1 TRUB2 HEATR1 SAMHD1 RPS18 PNPT1 EFNB2 EBNA1BP2 SPRR1A ASIP PTPRT USP25 TMED5 BECN1 SFXN2 UROC1 DNAJC27 PISD KCNMB2 PRELP UQCC4 SYNJ2BP NEDD9 ZNF503 PLP2 ARMC7 ELK1 ZEB2 UBXN2B IGFBP4 TMEM158 PIAS1 LRIG1 REV1 CDON NDUFAF4 PHIP PIPOX IFI16 C1R DIMT1 TIFA SP100 RBBP9 DDX60 PI4K2A UBE2I WDR77 GDF3 CEBPD ACOT6 IRF1 TMPO CCNH MEPCE HMBS PARP12 IFNGR2 HOXB9 GALC TRAM2 DUS3L CCNC KRT5 SURF6 C8orf82 VWA5A MX1 PIP5K1B HSD11B1 ST3GAL4 CRB3 GRIN3B ZNF43 INTS8 SLFN12L BEAN1 MSL2 TCIM LGALS3BP TBXA2R FSIP1 HSPA8 APOBEC1 ATG10 FLCN NUCLEOLIN ERN1 SIRAL1 ZNF746 PIK3C3 PSMB10 RNF20 KLHL2 CD59 CEBPG DAPK2 ADAR CXCR5 IFIT3 PPP1R10 CASD1 REV3L CXCL10 EGR1 TP53INP1 YIPF4 PTH2 CLCF1 TLR2 HSD11B2 VILL CNTFR VDAC1 SPTLC1 APEX2 KCNA6 WDR4 ACTL7B PATZ1 CP PRSS23 GAL3ST1 FOLR1 MESP1 CASQ2 SLC2A3 RNF144B LIFR PLSCR1 PARP9 LGALS12 DYNC1LI1 TAF1A HSPB1 ISG15 LRG1 OSMR CHAC1 SOCS1 RBM43 UBA7 PPID TRAFD1 IFNAR2 RSAD2 CTPS1 MED28 TOR1AIP2 CCT4 CCAR2 HADH AICDA ABCC5 PDHB DMP1 CCN2 KPNB1 SLC9A8 SLFN13 RABL3 GADD45B HIPK2 CACNA1A RNF32 URI1 DPF3 RPL30 FJX1 DTWD1 IRF2 LAMP3 SLC9B1 TAC4 PARP3 RCCD1 QTRT2 EIF2AK2 CLPS COL4A3 TASOR2 RNPC3 TRIM34 MYD88 TBCA MMP3 RRP15 OTOF PMEPA1 NXNL2 AFG2A WNT7B RHBG ELN NECAB2 ZBTB32 PTPN14 ENC1 KDF1 UTP11 KALRN PLEKHF2 SLC29A2 TP53 CCL5 MIMS2 HELZ2 LMNB1 TXNDC16 SLC22A1 ARAP2 SENP1 RCAN3 ATL3 MMD CYP1A1 NMD3 ERLIN1 FSTL1 ERAP1 SLC14A2 DNAJC3 MEST RAD1 ZFP36L1 OAS2 FNDC3A RIMS2 IGFBP7 JPH1 MFSD1 CCL7 PPFIBP2 IRF7 EFNB1 CXCL2 ARFRP1 APMAP BPNT1 HMGA2 COL3A1 SKIC8 CUL4A XPR1 SLC35E4 PLAGL1 N4BP2L1 ELP4 IFIH1 OXA1L PNP GALT ADCY7 FAM216A RRP12 TMEM167A IRGM PPIF HNF4A SNRNP48 DLC1 TMEM268 ETF1 RTP4 SGK1 BCL6 CASP7 BOC GGTA1 PRDM1 CLDN3 HNRNPA1 SLC10A6 DAXX HNRNPAB RUNX1 RPL35 C3 DKK3 FHIP1B SLC24A3 RTL6 DBH HOXB7 HTATSF1 SOX4 TMEM140 OAS3 DCC CNIH2 IFI44 IL1R1 HMGCR DDX25 DST LY75 LIG3 OSR1 MRPL57 TSPAN33 BCR PRRX1 PICK1 TACR2 ALAS1 DFFB STK11IP SLC25A44 RPE JAK3 IFIT2 NIFK CNTNAP4 IKBKB PDGFRB ABCC8 ALG13 SLC18A1 CIP2A TMT1A SPHK2 AP2B1 XDH INO80E FGFBP1 BGN IL18BP ARHGAP39 SLC23A1 IFIT1 TOR1AIP1 SURF4 ERMAP CCSER2 SAA1 ACTB RND3 GHR IAPP PCDHB16 LRRC3B HSPA14 DBT PDE1B NCK1 GFRA2 FES STAT1 OASL IRS1 WDR12 HLA-E CEP112 PLEC GRHL2 COL5A2 LTBP2 MYC IVNS1ABP PLK2 CSF1 TMEM168 FBN1 CCL2 ASZ1 VAPA DNMT1 SLC6A9 DCAF1 RECK CCN5 SERF1A TAP2 CREM SPRY1 KCTD12 ZBP1 ZNF207 PTPN21 SHROOM3 INTS7 NNMT HOXB8 AVPR1A CLIP1 RETREG3 SEMA3B ADAMTS10 OGN TAF1D TLR3 POU3F4 STEAP1 IRF9 PCDHB15 MAX TPRKB LOX RESF1 HOXB5 STAM2 MOCS1 WASHC2C GSTM1 CDK5R1 ITSN1 CXCL16 SIRT4 ALPL LMO4 UBA52 RCL1 YIPF5 TRIB2 SMG6 CMTM6 HEATR6 TEAD4 CDHR4 COL14A1 IFI35 PLA2G2E RAD52 ZNF672 BCL9 TRIM25 CHCHD5 TYW1 GBP7 ING3 PCGF2 ETFRF1 MIGA2 NACC2 PDK4 PES1 NKX2-3 RIN2 TBC1D1 PTHLH COL9A1 TUBB4B RIOK2 CD2 PFDN5 NMNAT1 SLC39A4 PDE7A CMPK2 MX2 TRMT10A HHAT COL5A3 ATF4 TM4SF1 KCNJ6 NOP58 CAPN6 THEMIS2 CORO1C SLFN12 GCA SELENOP TPBG H3C14 TOR3A CEBPB POMK TRIP4 FCGR3A SP110 INHBB YPEL1 KIFC2 DNM3 PCDHB11 PLPP3 MTFP1 CDK5 SYCP3 TIRAP ARL14EP RFXANK EGF TRIM21 GPAA1 EXOSC1 MCCC2 TXNRD3 BCL2L2 STEAP4 ETNK1 STAT2 SOD2 CFB ABI3BP GADD45A LIPA TMEM258 CDCA3 TMEM151B USP18 BST2 NEUROG3 FBXW2 REST FAS PRDX4 UBE2V2 WDR75 NDUFB2 EFNB3 ADCY3 PHLDA2

Column: mmc4.xlsx-ApoptosisMSigDB62_ORdeath-GRAESSMANN_RESPONSE_TO_MC_AND_DOXORUBICIN_DN
Caption: Supplementary Table 4
Genes (761): NFYC CCDC43 TRAF6 SRSF1 RYK IL13RA1 TUBB2B FXN IL6ST PARD6B MED16 TCP1 NAA15 PHF21A DCPS RAI14 RFXANK DMAC1 PEAK1 MYG1 ARL6IP5 NUTF2 ELAC2 BCCIP PTDSS2 TTI2 MAGOHB RUFY3 ATP5F1C NISCH IER3 METTL1 HMGXB4 RAD23A PDGFRA CAT VANGL2 U2AF1L4 EPS8L3 POT1 SPIN1 ACVR1B SRSF2 PDHA1 SLC35A3 HDAC7 SRSF6 NSMCE4A C19orf44 GOT1 FOXK2 WDR77 CELA1 TUBB GTPBP2 ERC1 HSPA4 C6orf136 MRPL3 ELK1 DRAM2 NKD2 ANAPC4 MORF4L2 TMEM186 RPL41 MTBP CNN3 NOTCH2 DARS1 STAM2 ATE1 POLI RHOU VPS54 CNOT7 ZNF790 SLC46A1 POLR2I STAT5B GTF2IRD1 KRCC1 RLIM ABCB7 PLSCR1 ZNF22 CPT1B HELLS NSFL1C NFIB POLR3A MUTYH XPR1 DCTN4 EID1 NSMCE1 ERG28 GMFB NECTIN2 LBR KLHL27 ZBED3 STK3 BYSL ZBTB22 VPS72 ETF1 SRPRB PSIP1 ST13 MARCKSL1 PCID2 ZNF142 MAP2 RUNX2 COPS7A PLK4 ZNF329 PAGR1 ZNF292 HNRNPA1 EXOSC7 OPHN1 LRRC8C HIBCH EXOSC1 EEF1AKMT1 SKA1 PTBP3 BCS1L ZNF207 TRMT1L GATB BPNT1 NOLC1 TMEM209 ELAC1 PMPCB INTS7 RRP8 PCGF2 UTP25 EIF2S2 APBB1 DDX19B BLOC1S5 CES1 PHKA1 RAD51C MAP3K4 ABCC1 ARID4B CSTF3 SFR1 ZDHHC6 RCE1 PUS3 SPAG7 PRPF31 PABPN1 MAP4K5 DPAGT1 UBAP2L ERCC4 CASC3 GEMIN6 EIF4A2 CCDC102A IFRD2 ARHGAP5 RASSF1 FIGNL1 RBL1 FJX1 RBM10 USP36 RAVER1 ZFAND3 FKBP11 PSENEN IQGAP3 EXOSC5 IBTK MYC ERBB2 SNRNP48 FOSL2 ENSA TMEM39A SLC23A2 PHIP POLR1A ME2 KLHL20 C5orf34 KHDRBS1 ATF6 GOLPH3 SSBP1 NCK2 SLC4A3 TARS1 OGT ELP2 BBS9 RUSC2 SPOP SMARCE1 OPA3 OSBPL9 PPP1CC TMEM161A CSTF2 CCN5 GRTP1 HNRNPDL PIGO TMEM60 IMMT NDUFAF4 LIG3 SEH1L KLHL7 TMEM126A DHX9 FUBP1 BRD8 RRP15 FNDC4 GART TXNRD3 ENOX2 HSPA9 EPN2 BNIP1 TRAF2 PABIR1 POLB COQ3 URI1 FANCM PEX11A ETAA1 PPIL4 FOXP1 STAT5A PSMD11 CD44 AKAP12 ZNF771 LMNB2 MTF2 ADAM17 CEBPB HNRNPL MRPL50 ADAMTSL5 FOXM1 EARS2 OSMR EHD2 VSX2 CNEP1R1 ESS2 DHPS ROR1 POMK RPP40 FSTL1 TYMS TOMM5 ATXN7L3 MDFI SARNP USE1 PAPOLA YWHAQ MBD2 NUMB HMBS PCNX3 DPH6 TK1 SPEN NEURL4 CHD4 ARMCX1 FAR1 COIL C1D RPL3 YEATS4 ERI2 CETN3 CBX1 TCTN3 BRAT1 FARSB SCAMP4 ILF3 BCL3 ZNF277 MYNN PIAS2 TRDMT1 USP4 MINPP1 FASTKD4 NOP56 SLC39A3 TARS2 LANCL2 FOXJ3 TIA1 GNL1 UBE2D3 C11orf52 TIMM9 CCDC9 RRM1 MRPL19 SIRAL2 HEATR1 ADAT1 D2HGDH APEX1 MCM2 EPB41L2 NT5C3B GNPNAT1 SLC9A8 MTAP PEX14 VAMP3 GEMIN2 SH3RF1 MSN HCFC1 SLC25A13 MTHFS NR2C1 BTN1A1 PLP2 ATF4 ZNF768 PIGU SGTB ARHGEF10 FAAH PDSS1 MBD3 GYS1 NUDT16L1 DNAJC14 ZIK1 GMNN ADAT2 TSEN15 POLR1H ERLIN1 PPP2R1B TOE1 C1QBP PPAT MT1A ZKSCAN3 PLEKHG5 SPTAN1 TIMM44 LPCAT1 UQCC4 ALDH18A1 TCERG1 HEXD DTYMK TCOF1 USP22 POLE DGCR2 NOP58 TIMM10 F2RL1 ZCCHC8 RBM18 CYP1B1 RPP14 LDLR TCF7L2 USP34 SPDEF NFIC TRIM16 WAC DBN1 YWHAZ IL15RA KRABD3 NRAS TRIP4 ACBD6 SNRNP40 YAE1 POLR3F HIVEP3 BORCS7 PAICS RILPL2 ANKRD28 TMEM216 CEBPG GDI1 SHKBP1 MOSPD2 FBXW2 IRF3 MRPL12 VTI1B STARD4 RAB4B CDK16 TRIP11 KPNB1 STX8 FASTKD2 PCDHB11 LUC7L2 CLCF1 CHD1L COMMD2 IP6K1 TRIL CNOT6 MAP2K7 VRK3 AATF LMBR1 AKAP8 AP1G1 PQBP1 RFK GRHL2 ZFP82 RCL1 PSMG1 CFAP298 ACIN1 DNAJB12 TRMT112 CSDE1 MAD2L2 PRKD3 CXorf38 CCSAP DCP1A ZDHHC3 CEP152 CSNK1D PTPRS RBM39 IKBKB PTPRF NOP10 GCNT1 TIMELESS SUPT20H FTO BET1 COA7 CHAC2 DNM1L NCAPG2 SRSF7 POLD1 STEAP4 CAPRIN1 POLD2 BCL9 ACHE PIPOX UBE2S DDI2 TOMM40 TTC8 SEMA6D GORASP2 LYPLAL1 NOTCH4 PARP2 PIK3C3 SLC25A10 RITA1 DTNBP1 PAK3 SYNCRIP PPDPF DYNLT1 TBC1D17 BCL2L2 TBC1D19 WDR82 KLHL5 RPP21 TMEM268 DCTPP1 DCAF8 CDCA7 FRMD4B TRUB2 SMYD5 CGNL1 IPO8 ZEB2 BCLAF1 CD200 P2RX4 RAB4A OXSM TMEM168 GALK1 NR1D2 MDP1 MPHOSPH10 SLC39A11 FAIM DSG2 BTBD3 TEFM NF2 PLEKHF1 ZNF280C ADISSP NUP133 METTL22 TPK1 RHBDD1 EIF4E2 IVNS1ABP RAD23B RRP1B CCL20 EXOC6 NICN1 SLC9B1 WDR13 FBXW11 NUDCD1 SREK1 GNA12 POU2F1 ARF6 RGS19 CFAP97 GFPT1 DMAC2 SOCS2 TMPO CDC73 MSH3 UBE2J1 SENP1 LMF1 NELFA GPR35 COX17 DTL TAOK1 RNASEH1 DUSP11 RUSF1 THSD1 PSMG4 YES1 OCEL1 NASP TIMM8A TCF3 DIMT1 SINHCAF SUV39H1 KMT5B CYP2C18 CIP2A FOXN2 ERCC6L2 CYB5B RCCD1 KAT2A SFXN1 TBL2 GHDC ZNF644 JTB THOP1 VTI1A MYBBP1A RABGGTB PPP4R3A KPNA3 TMEM167A KRI1 ALG3 RNF214 COQ5 TPBG PBK ARPC1B SEC24D TAF1D HIP1 CEP41 MTMR2 MRPL32 RP2 ZDHHC5 FER CDC6 RUNX1 TSPAN2 MAPK3 FERMT2 HMBOX1 PLD2 SUOX TIMP3 PHF12 EXOSC2 GPAM C1QTNF12 MRRF NUP58 RIPK1 TMLHE ZBTB14 WDR75 GSR UBA3 DHCR24 TNS2 PPIH GCSH TRIB3 SKP2 AP3M2 PELP1 UBE2G2 MDN1 WDFY3 KEAP1 CPTP FLOT1 ARGLU1 DAZAP1 EXOSC10 RBBP9 AGK SOX6 DEPTOR SEC14L1 RPL30 MGA EIF4A1 PBX2 ZNF212 SRSF10 RAB3D TXNIP GDPD1 LOXL4 MRPS5 CILK1 ADCK1 CYB5R1 CSNK2A1 CDKAL1 DHDDS SC5D PIGP MMACHC CZIB NT5E ABCE1 RABIF ZNF227 PNN CPNE1 KICS2 DGCR8 TOM1L1 SP3 IARS1 SLC29A2 ACTB PTRHD1 MLLT10 PTRH2 ITGA5 TAF8 EIF4B DTX3 TPM3 TFRC HSPBP1 PMF1 POLR1B AGFG2 ZMYM6 WDR4 ZBTB12 MTHFD2 EEF1E1 CDK5RAP1 BCL7B PRPF39 ZC3H7A POLD3 PTPN21 KITLG BNIP3L SNAPIN CTTN ZSCAN12 VASP TRIB1 PUM3 SIN3A CDK2 DCAF1 CNOT2 CD2AP TWF1 TFAP4 TRIP13 PHYKPL HPS1 PRMT2 POFUT1 DHODH DDX10 KLF6 NUBP1 SSR1 SOCS6 DUSP12 ORC3 MCCC2 XPO4 DHX36 IL1R1 HSPA8 CBX3 CCL5 SNX5 RFC1 TDP1 NXT1 ENC1 STAMBPL1 HERC4 HMGA2 ZSCAN22 MRPL58
